Paper: PMC4441380
Source: Rummagene, which extracts columns of genes from supplementary tables. Genes are given as human symbols even where the study used another organism, and not in the table's order.

Column: pone.0128086.s002.xlsx-Dataset_Taga_AT-Gene_Name
Caption: processes for proteins from clusters 1 (9 proteins highly abundant at 180 dpc [4]; **S2 Table**)  Lists adipose and muscle tissues proteins from Taga et al. [4], and Chaze et al. [3,5].(XLSX)  Click here for additional data file
Genes (142): CA2, MVP, HNRNPK, TCP1, ANXA4, ACAD8, NDUFV2, ECHS1, YWHAB, PHB1, VCL, HSPB1, NDUFS1, ACTG1, RCN1, ATP5F1B, ACO2, SOD2, VCP, AARS1, TALDO1, CAPZA1, COL6A2, CYB5A, TUBB, SERPINA1, ADK, TPM1, PPA2, HIBCH, HSPA9, ABHD14B, IDH3A, PSME1, YWHAG, PRDX2, HBB, LDHB, ERLIN2, PNP, MPST, ADIPOQ, ACADVL, HSP90B1, TPI1, CAPZB, ANXA3, NDUFS3, GPD2, ACTR1A, PGAM1, ME1, PSME2, PRDX5, COX4I1, FKBP4, LMNB1, TTR, ATP5PD, AFP, NDUFA10, PSMA3, ACAT2, PRDX6, COQ9, HIBADH, BCKDHA, NDUFS8, G6PD, TF, CLIC4, OGDH, APOA1, ENO1, LMNB2, ALB, FAHD2A, SDHA, SELENBP1, MDH1, PSMA1, GALK1, PDIA3, PC, DPYSL2, PLIN1, OSTF1, UROD, HADHA, SOD1, TPM3, HTRA2, VIM, FABP4, PDHB, THEM4, VDAC2, TMOD3, CAPZA2, HSPD1, TPMT, IVD, CKB, ANXA1, MTX2, GDI2, PCCB, DLD, RPSA, ANXA5, ALAD, LAP3, DLST, ALDH9A1, COX5A, STIP1, IDH1, YWHAE, DDAH1, PARK7, GANAB, EIF5A, PRDX3, DLAT, UQCRC1, ALDH2, ARHGDIA, PMPCA, DBI, TUFM, PTGR2, COX6A2, GPD1, IMMT, COQ5, FBP1, SUCLA2, STRAP, FGG, NDUFS2, ECH1, APOA2

Column: pone.0128086.s002.xlsx-Cluster_1_-_Taga_AT-Gene_Name
Genes (13): TPM3, ALB, TMOD3, LMNB2, HNRNPK, VIM, STRAP, EIF5A, LMNB1, CAPZA1, CAPZB, AARS1, TCP1

Column: pone.0128086.s002.xlsx-Cluster_8_-_Taga_AT-Gene_Name
Genes (25): UQCRC1, SOD2, DLD, FBP1, ALDH9A1, THEM4, HIBCH, ALAD, OGDH, PARK7, ECH1, VDAC2, ACAT2, GPD1, PCCB, CA2, PGAM1, PPA2, ALB, IDH3A, TPI1, HBB, DLST, ECHS1, MTX2

Column: pone.0128086.s002.xlsx-Dataset_Chaze_MU-Gene_Name
Genes (116): CNN3, PSME1, ACTA1, AKR1B10, IDH3A, FGGY, SEPHS1, RUVBL2, CKM, PNPLA1, PSME2, MSN, ARHGDIA, P4HB, TCP1, WDR1, YWHAZ, ENO1, PRXL2B, FKBP4, COPS4, FAHD2A, ENO3, ISYNA1, SUCLA2, ANXA5, HDHD2, HNRNPH3, ACTR3B, YWHAE, APOA1, AHCYL1, TPI1, LGALS12, WARS1, ADIPOQ, ALDH7A1, PAFAH1B2, PA2G4, ADPRHL1, TNNT1, ANXA1, TUFM, UBA3, HSPB6, PHB1, NAPA, STMN1, MYH1, MTCP1, TNNT3, HNRNPK, CCKBR, MYL2, CCT2, MYL1, ACTC1, MYC, ANXA4, PARK7, GAMT, GDI2, ATP5PD, SELENBP1, AFP, PSMA1, CAPZA2, GSN, CLIC1, SERPINA1, PPID, PRPF19, NDUFS1, EIF3I, AHSA1, F3, LMNA, HSPA9, CCT5, MYL9, DBT, DESI1, ALDH9A1, MYBPH, DDAH2, APOBEC2, HSPA8, STIP1, PSMC2, ANXA2, AIP, PSMB7, PRDX2, CFL2, PDIA3, MYL6B, SNX6, MYL4, LDHB, PRKAR1A, DYNC1I2, DDAH1, PRDX6, PPP1CB, UQCRC1, ALB, FSCN1, CLIC4, EIF5A, MYL11, DDX39B, PSMA6, PPP1CA, EIF4A2, PTGR2, HSPB1

Column: pone.0128086.s002.xlsx-Cluster_1_-_Chaze_MU-Gene_Name
Genes (15): SUCLA2, TUFM, EIF4A2, IDH3A, ALB, ALDH7A1, ALDH9A1, ENO1, FSCN1, PRKAR1A, AHCY, ATP5PD, PRDX2, DDAH1, ENO3

Column: pone.0128086.s002.xlsx-Cluster_8_-_Chaze_MU-Gene_Name
Genes (6): CCT2, ENO1, ALB, P4HB, MYBPH, PSMB7

Column: pone.0128086.s002.xlsx-46_common_proteins-Gene_Name
Genes (45): ARHGDIA, PSME2, PHB1, PRDX2, MTCP1, PDIA3, CAPZA2, CCKBR, LDHB, STIP1, UQCRC1, PSMA1, DDAH1, ALDH9A1, HNRNPK, ADIPOQ, PSME1, GDI2, CLIC4, PTGR2, F3, ALB, ANXA4, APOA1, EIF5A, ANXA5, FKBP4, SUCLA2, ANXA1, AFP, ENO1, TPI1, HSPA9, PARK7, TUFM, ATP5PD, YWHAE, SERPINA1, PNPLA1, IDH3A, FGGY, SELENBP1, HSPB1, NDUFS1, PRDX6
